Gene lists read by software from the paper's tables and supplementary files (Rummagene). Names were converted to human gene symbols, whatever the organism studied; row order is not kept.

Genes (14): BBS9, C12orf57, C2, C3, C4A, C5, C6, C7, C9, NUCLEOLIN, PLAC8, POLR3H, SUPT20H, TBL1XR1
Column: e-70-0o344.pdf-3-C1

Paper: PMC3998505
